Paper: PMC11695275
Source: Rummagene, which extracts columns of genes from supplementary tables. Genes are given as human symbols even where the study used another organism, and not in the table's order.

Column: fimmu-15-1480492.nxml-Table_1-Unnamed_0
Genes (5): GZMM, SLC40A1, XBP1, TRIB1, ACSL1
